Source: Rummagene, which extracts columns of genes from supplementary tables. Genes are given as human symbols even where the study used another organism, and not in the table's order.

Genes (10): NR2F1 NR2F2 OLIG3 SP8 GBX2 CALB1 FOXP2 PAX6 OTX2 OLIG2
Column: fnana-19-1530236.nxml-TABLE_1-Antigen

Paper: PMC11842364
